Paper: PMC9826423
Source: Rummagene, which extracts columns of genes from supplementary tables. Genes are given as human symbols even where the study used another organism, and not in the table's order.

Column: AGE-53-814-s002.xlsx-Protein_changing_variants-Unnamed_7; AGE-53-814-s002.xlsx-Protein_changing_variants-Unnamed_8
Caption: sequences of 782 control dogs of diverse breeds (Table 1 and Tables S1 and **S2**)  Table S2  Click here for additional data file
Genes (6): FKBP7, ST6GALNAC6, MFF, TTN, TAF1C, ZFHX3
